Paper: PMC12136036
Gene lists read by software from the paper's tables and supplementary files (Rummagene). Names were converted to human gene symbols, whatever the organism studied; row order is not kept.

Column: ie5c00320_si_002.pdf-10-Coefficient
Genes (5): CENPV, EXOSC6, TCEAL1, TPPP3, TPT1
